Paper: PMC7457807
Gene lists read by software from the paper's tables and supplementary files (Rummagene). Names were converted to human gene symbols, whatever the organism studied; row order is not kept.

Column: 13023_2020_1512_MOESM2_ESM.xlsx-Table_S3-Table_S3_589_differentially_expressed_genes_in_II-1-HCF_cells_with_at_least_2-fold_change_and_false_discovery_rate_p_value_0_05
Caption: cells were used to assess gene expression changes. All RNA samples were sequenced with 40.**2**  Additional file 2: Table S3. Five hundred eighty-nine differentially expressed genes in II-1-HCF cells with at least 2-fold change and false discovery rate p value ≤0.05
Genes (352): AADAC, ABHD1, ACAN, ACER2, ACP5, ACSS3, ACVR2B, ADAMTS10, ADAMTS15, ADAMTS5, ADCY8, AKAP3, AKR7L, ALDH1A1, ALX1, ALX3, ANGPT4, ANKEF1, ANKRD36, ANXA10, ARHGAP44, ARHGEF35, ARL4AP5, ARR3, ASGR1, ASIC3, ASPHD2, ATP2A1, BAMBI, BEX1, BEX5, BIRC3, BMP2, BMP4, BMP6, BMPR1B, BOLA2B, BTBD8, C16orf96, C1orf162, CADM3, CCDC170, CCDC194, CCDC87, CCN5, CDH23, CDHR1, CDON, CFAP119, CFAP44, CFAP58, CFD, CHDH, CHI3L1, CHI3L2, CHRM2, CHRM3, CLDND2, CLIC3, CLIC6, CLVS1, COL15A1, COL22A1, COL4A1, COL4A2, COL8A2, CPA4, CPE, CRLF1, CRYAB, CTRB2, CUBN, CYP24A1, CYP27B1, DAAM2, DAPK1, DCLK1, DDX3Y, DENND2A, DMTN, DNAAF3, DOK5, DRC12, DTX1, DYNLT4, EBF1, EDIL3, EFNB2, EFR3B, EIF1AY, EIF3C, ELFN2, ELN, EMID1, EPHX4, ERAP2, ETV1, EXPH5, EYA2, FAM156A, FAM156B, FAM167A, FAM221A, FAM43B, FBLL1, FBLN2, FBN2, FCMR, FERMT1, FGD6, FMN1, FMOD, FNDC1, FOXF2, FOXL2, FOXL2NB, FOXQ1, FRY, FUCA1, GAL, GALNT6, GALNT9, GAP43, GBP4, GCA, GCSAM, GMFG, GMPR, GOLGA6L10, GPC3, GPC4, GPR155, GPR62, GRAMD1B, GREB1L, GRIK5, GRIP2, GSTT2B, GUCY1B1, H2AC13, HCAR1, HES2, HFE, HMCN1, HR, HSPB7, HYAL1, IGFBP3, IL12RB1, IL1A, IL6, INHBA, INHBB, IRAG1, ISLR, ITGA7, ITIH5, IVL, JAK3, JPH2, KANSL1L, KCNE3, KCNJ14, KCNJ15, KCNJ8, KCNK1, KCNK15, KDM5D, KIAA2012, KIF5A, KLF4, KLHDC7B, KLHL38, KLKB1, KRT14, KRT16, KRT19, KRT34, LBH, LDB2, LGALS9, LHB, LIME1, LIMS2, LIN7A, LIPT1, LMOD1, LNX1, LRRC19, LRRC8E, LRRN4CL, LSAMP, LSMEM1, LYPD6, LYPD6B, MAGEL2, MAN1C1, MBNL3, MCTP1, MEDAG, MEST, MFAP5, MGAM, MMEL1, MMP23B, MMP3, MT1F, MTMR7, MXRA5, MYO7A, NAP1L3, NAPEPLD, NEFM, NHLH1, NLGN4Y, NPTX2, NR1I2, NRK, NTN4, NTRK3, ODAD3, OLFML1, OSR2, OXTR, PALMD, PARD6G, PAX8, PAX9, PCDH10, PCDH7, PCDHB13, PCSK9, PDE3A, PDE8B, PDIK1L, PDK4, PEG10, PEG3, PENK, PGAP4, PHYHD1, PI16, PLCXD3, PLEKHA6, PLEKHB1, PLXDC2, PNMA2, PODXL, PPL, PPP2R2B, PRDM16, PRELP, PSG1, PSG5, PTCHD4, PTN, PTPN6, PTPRE, PTPRQ, RAB44, RAMP1, RERG, RFLNA, RGPD6, RGS20, RGS5, RNASE4, RNASEH2A, RNF103-CHMP3, RNF32, RPS4Y1, RSPH4A, RTN4R, RUNX3, RXFP1, S100A1, SAA1, SCARA5, SCG2, SCIN, SEMA6A, SEMA7A, SENP7, SERF1A, SERF1B, SERPINA1, SERPINB2, SERPING1, SGCG, SH3BGRL2, SIX1, SLC22A3, SLC23A3, SLC25A34, SLC5A2, SLC8A1, SLFNL1, SMIM11, SMN1, SNTB1, SORT1, SPACDR, SPEG, SSPN, SSTR1, ST3GAL3, ST6GALNAC5, STXBP6, TAC3, TAFA5, TBC1D30, TBC1D3G, TBX18, TCF21, TEKT3, TENM2, TENT5B, TESK2, TEX9, TFAP2A, TFAP2B, TG, THRB, TMEM130, TMEM182, TMEM204, TMEM40, TMSB15B, TNIK, TNXB, TPD52L1, TRIL, TTN, TUBB1, USP49, USP9Y, UTY, VIT, WNT10B, XPNPEP2, ZACN, ZFPM2, ZFY, ZNF169, ZNF37A, ZNF467, ZNF487, ZNF536, ZNF566, ZNF583, ZNF608, ZNF883

Column: 13023_2020_1512_MOESM2_ESM.xlsx-Table_S3-Unnamed_1
Genes (351): AADAC, ABHD1, ACAN, ACER2, ACP5, ACSS3, ACVR2B, ADAMTS10, ADAMTS15, ADAMTS5, ADCY8, AKAP3, AKR7L, ALDH1A1, ALX1, ALX3, ANGPT4, ANKEF1, ANKRD36, ANXA10, ARHGAP44, ARHGEF35, ARR3, ASGR1, ASIC3, ASPHD2, ATP2A1, BAMBI, BEX1, BEX5, BIRC3, BMP2, BMP4, BMP6, BMPR1B, BOLA2B, BTBD8, C16orf96, C1orf162, CADM3, CCDC170, CCDC194, CCDC87, CCN5, CDH23, CDHR1, CDON, CFAP119, CFAP44, CFAP58, CFD, CHDH, CHI3L1, CHI3L2, CHRM2, CHRM3, CLDND2, CLIC3, CLIC6, CLVS1, COL15A1, COL22A1, COL4A1, COL4A2, COL8A2, CPA4, CPE, CRLF1, CRYAB, CTRB2, CUBN, CYP24A1, CYP27B1, DAAM2, DAPK1, DCLK1, DDX3Y, DENND2A, DGCR6, DMTN, DNAAF3, DOK5, DRC12, DTX1, DYNLT4, EBF1, EDIL3, EFNB2, EFR3B, EIF1AY, EIF3C, ELFN2, ELN, EMID1, EPHX4, ERAP2, ETV1, EXPH5, EYA2, FAM156A, FAM156B, FAM167A, FAM221A, FAM43B, FBLL1, FBLN2, FBN2, FCMR, FERMT1, FGD6, FMN1, FMOD, FNDC1, FOXF2, FOXL2, FOXL2NB, FOXQ1, FRY, FUCA1, GAL, GALNT6, GALNT9, GAP43, GBP4, GCA, GCSAM, GMFG, GMPR, GOLGA6L10, GPC3, GPC4, GPR155, GPR62, GRAMD1B, GREB1L, GRIK5, GRIP2, GSTT2B, GUCY1B1, H2AC13, HCAR1, HES2, HMCN1, HR, HSPB7, HYAL1, IGFBP3, IL12RB1, IL1A, IL6, INHBA, INHBB, IRAG1, ISLR, ITGA7, ITIH5, IVL, JAK3, JPH2, KANSL1L, KCNE3, KCNJ14, KCNJ15, KCNJ8, KCNK1, KCNK15, KDM5D, KIAA2012, KIF5A, KLF4, KLHDC7B, KLHL38, KLKB1, KRT14, KRT16, KRT19, KRT34, LBH, LDB2, LGALS9, LHB, LIME1, LIMS2, LIN7A, LINC02798, LIPT1, LMOD1, LNX1, LOC124900286, LOC400499, LRRC19, LRRC8E, LRRN4CL, LSAMP, LSMEM1, LYPD6, LYPD6B, MAGEL2, MAN1C1, MBNL3, MCTP1, MEDAG, MEST, MFAP5, MGAM, MMEL1, MMP3, MT1F, MTMR7, MXRA5, MYO7A, NAP1L3, NAPEPLD, NEFM, NHLH1, NLGN4Y, NPTX2, NR1I2, NRK, NTN4, NTRK3, ODAD3, OLFML1, OSR2, OXTR, PALMD, PARD6G, PAX8, PAX9, PCDH10, PCDH7, PCDHB13, PCSK9, PDE3A, PDE8B, PDIK1L, PDK4, PEG10, PEG3, PENK, PGAP4, PHYHD1, PI16, PLCXD3, PLEKHA6, PLEKHB1, PLXDC2, PNMA2, PODXL, PPL, PPP2R2B, PRDM16, PRELP, PSG1, PSG5, PTCHD4, PTN, PTPN6, PTPRE, PTPRQ, RAB44, RAMP1, RERG, RGPD6, RGS20, RNASE4, RNASEH2A, RNF103-CHMP3, RNF32, RPS4Y1, RSPH4A, RTN4R, RUNX3, RXFP1, S100A1, SAA1, SCARA5, SCG2, SCIN, SEMA6A, SEMA7A, SENP7, SERF1A, SERF1B, SERPINA1, SERPINB2, SERPING1, SGCG, SH3BGRL2, SIX1, SLC22A3, SLC23A3, SLC25A34, SLC5A2, SLC8A1, SLFNL1, SMIM11, SMN1, SNTB1, SORT1, SPACDR, SPEG, SSPN, SSTR1, ST3GAL3, ST6GALNAC5, STXBP6, TAC3, TAFA5, TBC1D30, TBC1D3G, TBX18, TCF21, TEKT3, TENM2, TENT5B, TESK2, TEX9, TFAP2A, TFAP2B, TG, THRB, TMEM130, TMEM182, TMEM204, TMEM40, TMSB15C, TNIK, TNXB, TPD52L1, TRIL, TTN, TUBB1, USP49, USP9Y, UTY, VIT, WNT10B, XPNPEP2, ZACN, ZFPM2, ZFY, ZNF169, ZNF37A, ZNF467, ZNF487, ZNF536, ZNF566, ZNF583, ZNF608, ZNF883

Column: 13023_2020_Article_1512.nxml--Gene
Caption: twins and their parents. The average sequencing depth and coverage of this analysis were 6**1**  The candidate gene variants under different genetic modelsPKDREJFGAWNT16CD248COL6A5ADAMTS3COL4A3aADAMTS20COL6A2COL11A2COL23A1COL18A1PTPRZ1ADAMTS16
Genes (14): ADAMTS16, ADAMTS20, ADAMTS3, CD248, COL11A2, COL18A1, COL23A1, COL4A3, COL6A2, COL6A5, FGA, PKDREJ, PTPRZ1, WNT16
